Paper: PMC12144066
Source: Rummagene, which extracts columns of genes from supplementary tables. Genes are given as human symbols even where the study used another organism, and not in the table's order.

Column: 10528_2024_10797_MOESM2_ESM.xlsx-Table_1-GSE_62232
Genes (971): AACS AADAT AASS ABCA6 ABCC10 ABCG2 ABHD15 ABHD6 ACAA1 ACADL ACADS ACADSB ACKR3 ACMSD ACOT12 ACOX2 ACSL1 ACSL4 ACSL5 ACSM3 ACVR1C ACYP1 ADAM9 ADAMDEC1 ADAMTS1 ADGRG7 ADH1A ADH1B ADH1C ADH4 ADH6 ADIRF ADRA1A ADRB2 AFM AGL AGPAT2 AGTR1 AGXT AGXT2 AJUBA AKR1B10 AKR1C3 AKR1D1 AKR7A3 ALAS1 ALDH1B1 ALDH1L1 ALDH2 ALDH6A1 ALDH8A1 ALDOB ALMS1 ALYREF AMDHD1 AMIGO2 ANGPTL1 ANGPTL4 ANGPTL6 ANK3 ANKRD22 ANKRD27 ANKRD36B ANKRD37 ANLN ANP32E ANPEP ANXA10 ANXA3 AOC1 AOX1 APOA4 APOA5 APOBEC3B APOF APOL1 AR ARG1 ARHGEF26 ARHGEF3 ARHGEF37 ARHGEF4 ARMC6 ARPC1B ARPC5 ARRDC4 ARSL ASAP1 ASCL1 ASNS ASPA ASPDH ASPM ASPN ASS1 ATAD2 ATF5 ATP11C ATP1A1 ATP6V1C1 ATP9A ATR AURKA AZGP1 B3GAT1 BAAT BACH2 BARD1 BASP1 BAX BBOX1 BCHE BCKDHB BCO2 BDH2 BEX2 BGN BHMT BIRC3 BLNK BOK BOP1 BTBD19 BUB1 BUB1B C11orf71 C11orf96 C12orf75 C1QTNF1 C1R C1RL C1orf162 C3orf85 C6 C7 C8A C8B C8orf76 C9 CA12 CA2 CAP2 CAPG CAPN2 CAPN3 CBFA2T3 CBLN3 CCBE1 CCDC196 CCDC25 CCDC3 CCDC71L CCDC93 CCL2 CCL20 CCL4 CCNA2 CCNB1 CCNB2 CCNE2 CCR1 CCT3 CD109 CD163 CD1D CD24 CD4 CD58 CD5L CDA CDC20 CDC37L1 CDC6 CDC7 CDCA7 CDK1 CDKN2A CDKN2C CDKN3 CENPA CENPE CENPH CENPK CENPL CENPU CENPW CEP55 CETP CFHR3 CFHR4 CFP CHI3L1 CHST4 CIDEB CISH CITED2 CKAP5 CKS2 CLEC1B CLEC4G CLEC4M CLIC1 CLRN3 CLTRN CLYBL CMBL CMYA5 CNDP1 CNGA1 CNIH4 CNTN3 COBLL1 COL15A1 COL4A1 COL4A2 COL6A6 COLEC10 COLEC11 COX7B2 COXFA4L3 CPD CPEB3 CPED1 CPN1 CPN2 CPNE6 CPS1 CRHBP CRYBG1 CSRNP1 CSTB CTBS CTH CTHRC1 CTNNA1 CTPS1 CTSA CXCL10 CXCL12 CXCL14 CXCL2 CXCL9 CYB5D2 CYP1A1 CYP1A2 CYP26A1 CYP2A13 CYP2A6 CYP2A7 CYP2B6 CYP2C18 CYP2C19 CYP2C8 CYP2C9 CYP2E1 CYP2J2 CYP39A1 CYP3A4 CYP3A43 CYP3A7-CYP3A51P CYP4F12 CYP4X1 CYP8B1 DACH1 DBH DCAF11 DCK DCN DCXR DDX39A DEPDC1B DEPDC7 DGAT2 DHODH DHRS1 DIRAS3 DKK3 DLG5 DLGAP5 DMD DMGDH DMXL2 DNAJB11 DNAJB6 DNAJC12 DNAJC25 DNAJC6 DNASE1L3 DNM1 DNMT1 DNMT3L DOK5 DPYS DSEL DSN1 DTL DTNA DUSP1 DUSP5 E2F8 EBF1 ECHDC2 ECM1 ECT2 EDNRB EEF1A2 EEIG1 EFHD1 EGR1 EHD3 EHMT2 EIF1AY EML6 ENO3 ENPEP EPB41L4B EPHX2 EPRS1 EPS8L3 ERICH5 ERRFI1 ESM1 ESR1 ETFDH ETNK2 ETNPPL ETS2 EVA1A EXPH5 EZH2 F11 F9 FABP1 FABP4 FABP5 FADS1 FAHD2A FAIM FAM110C FAM13C FAM149A FAM151A FAM169A FAM217B FAM229B FANCI FAT1 FAXDC2 FBP1 FBXO9 FCGR2B FCN2 FCN3 FDPS FEN1 FERMT2 FETUB FEZ1 FIRRM FITM1 FKBP11 FKBP1B FLVCR1 FNTB FOCAD FOS FOSB FOXF1 FOXM1 FOXO1 FREM2 FRMD4B FTCD FXN FXYD1 FYN FZD6 G6PD GABARAPL1 GABRE GADD45A GADD45B GADD45G GAREM1 GASK1A GATA6 GBA3 GBP1 GBP2 GCAT GCDH GCGR GCH1 GCHFR GCKR GGPS1 GGT5 GHR GINS1 GIPC2 GLDC GLUD2 GLYAT GMFB GMNN GNA14 GNE GNMT GOLPH3L GORAB GPAT3 GPC3 GPLD1 GPM6A GPNMB GPR146 GPR160 GPR88 GPT2 GPX2 GRAMD1C GREM2 GRHPR GSPT2 GSTA3 GSTZ1 GTPBP2 GXYLT2 GYS2 H2AC6 H2AX H2AZ1 HAAO HABP2 HAL HAMP HAO1 HAO2 HAPLN4 HBA2 HELLS HERC5 HEY2 HGF HGFAC HLF HMGB2 HMGCS2 HMGN4 HMMR HMOX1 HOGA1 HOMER1 HOMER2 HOXA13 HPD HPGD HPR HSD11B1 HSD17B14 HSD17B2 HSD17B6 HSP90AB1 HSPA4L HSPB1 ID1 ID2 IDNK IDO2 IFT80 IGF1 IGFALS IGFBP1 IGFBP3 IKBIP IL13RA2 IL1RAP IL32 IL33 INAVA INPP5F INSIG2 IRF8 IRX3 ITGA6 ITIH4 ITM2A ITPRIP IYD JAKMIP2 JCAD JCHAIN JDP2 JPT1 JUND KANK4 KAZN KBTBD11 KCNN2 KDELR3 KDM5D KDM8 KHDC4 KIAA0040 KIF11 KIF14 KIF20A KIF2C KIF3A KIF4A KIFC2 KLHL15 KLKB1 KMO KNTC1 KPNA2 KRT23 KYNU LAMA4 LAPTM4B LCAT LCN2 LDHD LECT2 LGSN LHX2 LIFR LIME1 LIMK2 LIPC LIPG LONP2 LPA LPCAT1 LPGAT1 LPL LSM2 LY6E LYVE1 LYZ MAD1L1 MAD2L1 MAGEA1 MAN1C1 MAP2K1 MAP3K9 MARCKS MARCO MASP1 MASP2 MASTL MAT1A MAVS MBL2 MBOAT1 MCM10 MCM2 MCM3 MCM6 MCM8 MDK ME1 MELK MGLL MICB MICU3 MME MMP12 MMUT MND1 MOGAT2 MOGAT3 MPC1 MPDZ MRC1 MROH2A MS4A6A MSH2 MSN MSRA MT1E MT1F MT1G MT1H MT1HL1 MT1M MT1X MT2A MTFR2 MTHFD1 MUC13 MXRA5 NAAA NAT1 NAT2 NCAPD2 NCAPG NCOR1 NDC80 NDRG1 NDRG2 NEB NECTIN3 NEDD4L NEK2 NEU1 NEU4 NFIL3 NGFR NIPAL1 NKX3-1 NME1 NNMT NPC1L1 NPL NPNT NPY1R NQO1 NR0B2 NR1I2 NR3C2 NR4A2 NRTN NTAQ1 NTF3 NTN4 NUF2 NUSAP1 OAT OGDHL OIP5 OIT3 OLFML2B OLFML3 OSBPL11 OSBPL3 OSBPL6 OTC OTUD6B P3H2 PAIP2B PALM3 PAMR1 PANK1 PAPLN PBK PBLD PCK1 PCK2 PCLAF PCOLCE PDE2A PDE4B PDGFA PDSS1 PDZK1IP1 PEA15 PEG3 PELI2 PEMT PER2 PFKFB1 PFN2 PGLYRP2 PHGDH PHOSPHO2 PHYHD1 PIK3C2G PIK3R4 PIP4P2 PIR PKD2 PKM PLAAT3 PLAC8 PLEK2 PLG PLIN2 PLIN4 PLP2 PLPP3 PLSCR4 PLVAP PNP PNPLA4 PODXL POLE2 PON1 PON3 POU2AF3 PPM1K PPP1R1A PPP1R3C PPP2R2A PRC1 PRG4 PRKAR2B PRKDC PRODH2 PROZ PRSS8 PRXL2B PSAT1 PSD3 PSPH PTGFRN PTGIS PTH1R PTTG1 PUS7L PXDC1 PXMP2 PZP RAB26 RAB3B RABIF RACGAP1 RAD21 RAD51AP1 RASGRP2 RBIS RBM12B RBM24 RBM3 RBP1 RBP5 RBP7 RCAN1 RCL1 RCN2 RDH13 RDH16 RELN RFC4 RFX5 RGN RGS2 RHNO1 RIDA RIPOR3 RIT1 RMI2 RNASEH2A RND3 RNF213 ROBO1 RPS4Y1 RRAGD RRM2 RSPO3 RUNDC3B RXRA S100A10 S100A12 S100A8 S100P S100PBP SAA4 SAC3D1 SACK1D SACK1H SAE1 SAT2 SATB1 SATB2 SC5D SCD SEC14L2 SEPTIN6 SEPTIN8 SERPINA4 SERPINA5 SF3B4 SGO2 SHBG SHC1 SHMT1 SIGIRR SKAP1 SKAP2 SLC10A1 SLC16A10 SLC16A14 SLC16A2 SLC16A4 SLC17A2 SLC17A3 SLC19A3 SLC1A4 SLC22A1 SLC22A15 SLC25A18 SLC25A43 SLC25A47 SLC26A2 SLC27A2 SLC27A5 SLC2A2 SLC31A2 SLC38A1 SLC38A4 SLC38A6 SLC39A10 SLC39A5 SLC41A2 SLC44A3 SLC46A3 SLC47A1 SLC51B SLC6A12 SLC6A13 SLC9D1 SLCO1A2 SLCO1B1 SLCO1B3 SLCO4C1 SLITRK3 SMAD5 SMAD7 SMC4 SMIM24 SMOC1 SMOC2 SMPX SMYD2 SOCS2 SORD SORL1 SOWAHA SOX9 SPARCL1 SPART SPATA18 SPINK1 SPON2 SPP1 SPP2 SPRYD4 SRD5A1 SRD5A2 SRPK2 SRPX SRXN1 SSR2 SSX1 ST3GAL6 STAB2 STARD5 STEAP4 STIL STK39 SUCO SULT1A1 SULT1A2 SULT1C2 SULT1E1 SWAP70 SYNE1 SYNPO2 TAF1A TAP1 TARBP1 TAT TBX15 TCF19 TCIM TDO2 TENM2 TESC TFF3 TFPI2 TGDS TGFBR3 THNSL1 THRSP THSD7A THY1 TIGD1 TIMD4 TIPARP TKT TLCD4 TMEM106C TMEM131L TMEM164 TMEM200A TMEM220 TMEM256 TMEM267 TMEM45A TMEM45B TMEM68 TMEM86B TMEM98 TMOD3 TMSB10 TNFAIP8 TNFRSF11B TOMM40L TOP2A TOX3 TP53I3 TP53RK TPD52L1 TPGS2 TPR TPX2 TRIM16 TRIM6 TRIM71 TRIP13 TSEN15 TSKU TSLP TSPAN12 TSPAN13 TSPAN7 TTC13 TTC36 TTC39A TTK TTR TUBE1 TUBG1 TUFT1 TUSC1 TYMS UBE2C UBE2Q2 UBE2S UBE2T UGT2A3 UGT2B28 UGT3A1 UHRF1 UNC93A UPB1 UPP2 UROC1 VCAN VIPR1 VNN1 VNN2 VSIG10L VSIG4 VWF WFDC1 WNT11 XDH XK ZBED8 ZFP1 ZFP62 ZFPM2 ZFYVE26 ZG16 ZGPAT ZIC2 ZNF200 ZNF217 ZNF320 ZNF468 ZNF544 ZNF57 ZNF623 ZNF727 ZNF738 ZNF83 ZSCAN31 ZSWIM5 ZWINT

Column: 10528_2024_10797_MOESM2_ESM.xlsx-Table_1-GSE_84402
Genes (1645): A1BG AACS AADAT AASS ABAT ABCA6 ABCA8 ABCA9 ABCB11 ABCB4 ABCC6 ABCG2 ABCG5 ABCG8 ABHD15 ABHD2 ABHD6 ABRACL ACAA1 ACACA ACADL ACADS ACADSB ACAN ACE2 ACHE ACKR5 ACMSD ACO1 ACOT12 ACOX2 ACSL1 ACSL4 ACSL5 ACSM2A ACSM2B ACSM3 ACSM5 ACTR3C ACY3 ACYP2 ADAMTS1 ADAMTS2 ADAMTSL2 ADCY1 ADGRE1 ADGRG7 ADGRL3 ADH1A ADH1B ADH1C ADH4 ADH6 ADHFE1 ADIRF ADRA1A ADRA1B ADSS1 AEBP1 AFM AGL AGXT AGXT2 AKR1C3 AKR1D1 AKR7A3 ALDH1A3 ALDH1B1 ALDH1L1 ALDH2 ALDH4A1 ALDH5A1 ALDH6A1 ALDH8A1 ALDOB ALKAL2 ALLC ALPL ALX3 AMDHD1 ANG ANGPTL1 ANGPTL3 ANGPTL6 ANK3 ANKRD35 ANKRD37 ANKRD55 ANLN ANO1 ANO10 ANO3 ANXA10 AOC3 AOX1 AP1M2 AP4M1 APCS APLNR APLP1 APOA1 APOA5 APOF APOL1 APOL6 AQP3 AQP9 AR ARFGEF3 ARG1 ARHGAP10 ARHGAP11A ARHGAP15 ARHGAP30 ARHGAP42 ARK2C ARMCX2 ART4 ARVCF ASF1B ASGR1 ASGR2 ASL ASNS ASPA ASPDH ASPG ASPM ASPN ASS1 ATAD2 ATAD5 ATF2 ATF5 ATG10 ATP6V0A1 ATP6V0D2 ATP8B4 ATP9A AURKA AURKB AZGP1 B3GAT1 B3GNT5 BAAT BARD1 BASP1 BBOX1 BBS5 BCAM BCAT1 BCHE BCKDHB BCL9 BCO2 BDH2 BEX2 BGN BHLHE22 BHMT BHMT2 BIN2 BLM BLOC1S3 BMP5 BMPER BOK BOP1 BRCA1 BRCA2 BST2 BTBD19 BUB1 BUB1B BYSL C11orf96 C14orf93 C16orf54 C1QB C1QTNF1 C1QTNF7 C1R C1RL C1S C1orf162 C2 C2CD4A C3orf85 C4BPA C4BPB C4orf46 C5orf34 C6 C7 C8A C8B C8G C9 CA12 CA2 CA5A CABLES2 CABYR CACNA2D1 CACYBP CALCR CALHM6 CAMKMT CAP2 CASK CAT CAVIN2 CBR3 CCBE1 CCDC137 CCDC146 CCDC150 CCDC169 CCDC196 CCDC3 CCDC61 CCDC71L CCHCR1 CCL16 CCL19 CCL2 CCL20 CCL21 CCL23 CCL4 CCL5 CCN1 CCNA2 CCNB1 CCNB2 CCNB3 CCNE1 CCNE2 CCR6 CCR8 CCT3 CCT5 CD14 CD160 CD163 CD180 CD1D CD24 CD247 CD300A CD320 CD3E CD4 CD48 CD55 CD5L CD69 CD7 CD8A CDA CDC14B CDC20 CDC25A CDC25C CDC37L1 CDC42EP3 CDC45 CDC6 CDCA2 CDCA3 CDCA5 CDCA7 CDCA7L CDCA8 CDH10 CDH13 CDH19 CDHR2 CDHR5 CDK1 CDK4 CDK5R1 CDKN2A CDKN3 CDO1 CDT1 CENPA CENPE CENPF CENPH CENPK CENPL CENPM CENPN CENPQ CENPU CENPW CEP131 CEP55 CES2 CES4A CES5A CETP CFD CFH CFHR2 CFHR3 CFHR4 CFHR5 CFI CFP CFTR CGREF1 CH25H CHEK1 CHI3L1 CHRNA4 CHST4 CHST7 CIDEB CKAP2L CKAP4 CKAP5 CKS1B CKS2 CLDN14 CLDN15 CLEC10A CLEC12A CLEC1B CLEC2B CLEC2L CLEC4G CLEC4M CLGN CLIC1 CLIC2 CLIC6 CLRN3 CLTRN CLYBL CMBL CMYA5 CNDP1 CNGA1 CNOT11 CNRIP1 CNTN3 CNTN4 COBL COL11A1 COL14A1 COL15A1 COL24A1 COL4A4 COL6A1 COL6A6 COL9A3 COLEC10 COLEC11 COLEC12 COLQ COMP COMT COX7A1 COX7B2 COXFA4L3 CP CPEB3 CPED1 CPN2 CPS1 CPT2 CRHBP CRYBG1 CRYBG2 CSF1R CSRNP1 CST7 CTH CTHRC1 CTSO CTSW CTTNBP2 CUX2 CXCL12 CXCL14 CXCL2 CXCR2 CYB5D2 CYP1A1 CYP1A2 CYP26A1 CYP27A1 CYP2A6 CYP2A7 CYP2B6 CYP2C18 CYP2C19 CYP2C8 CYP2C9 CYP2E1 CYP2J2 CYP2S1 CYP39A1 CYP3A4 CYP3A43 CYP3A7-CYP3A51P CYP4A11 CYP4F11 CYP4F12 CYP4F2 CYP4F3 CYP4X1 CYP7B1 CYP8B1 CYS1 CYTIP DACH1 DACT1 DAO DARS2 DBF4 DBH DBN1 DCDC1 DCN DCUN1D3 DCXR DDIAS DDR2 DDX39A DEFB1 DEPDC1 DEPDC1B DEPDC7 DHODH DHRS1 DHTKD1 DIO1 DIO2 DIPK2B DIRAS3 DKK1 DLAT DLC1 DLG5 DLGAP5 DLL1 DMGDH DNAJC12 DNAJC25 DNAJC6 DNALI1 DNASE1L3 DNM1 DNMT3A DNMT3L DPEP2 DPT DPYS DSG1 DSG2 DSTYK DTL DTNA DTX1 DUSP1 DUSP5 DUSP6 DUSP9 DYNLRB2 DYNLT5 E2F5 E2F7 E2F8 ECHDC2 ECHDC3 ECM1 ECM2 ECRG4 ECT2 EDARADD EDNRB EFHD1 EFNA3 EFNA4 EGR1 EGR2 EGR3 EHD3 EHHADH EHMT2 EIF2B5 EIF2S3 EIF3H EIF4E3 ELFN1 ELOVL2 ELOVL7 EMILIN1 EMP1 EMX2 ENDOD1 ENG ENO3 ENPEP EPCAM EPHA2 EPHA3 EPHX2 EPRS1 EPS8L3 ERCC6L ERICH6 ERRFI1 ESM1 ESR1 ETFBKMT ETFDH ETFRF1 ETNPPL ETS2 ETV4 EVI2B EXO1 EXPH5 EZH2 F11 F12 F13B F2 F3 F8 F9 FAAH FABP5 FADS1 FADS2 FAH FAHD2A FAM107A FAM110C FAM111B FAM149A FAM151A FAM221A FAM222A FAM229B FANCE FANCI FAS FASLG FAT4 FAXDC2 FBL FBLIM1 FBLN5 FBP1 FCAR FCGR2B FCGR2C FCGR3B FCN2 FCN3 FDPS FEN1 FETUB FEZ1 FGA FGD4 FGFR2 FGR FHL3 FHOD3 FIRRM FITM1 FLACC1 FLI1 FLVCR1 FLVCR2 FMO2 FMO3 FMO4 FNDC4 FNDC5 FOS FOSB FOXM1 FOXQ1 FOXRED2 FPR2 FRMD4B FRMD5 FTCD FUOM FXYD1 FXYD6 FYB2 FYN FZD6 G0S2 G6PC1 G6PD GABARAPL1 GABRP GADD45A GADD45B GADD45G GAL3ST1 GAMT GAS2L3 GASK1A GATA6 GBA3 GBE1 GCDH GCGR GCH1 GCKR GCNT3 GDF2 GGT5 GHR GIMAP4 GIMAP7 GIMAP8 GINS1 GIPC2 GJB2 GJB6 GLB1L2 GLOD5 GLUD2 GLYAT GMEB2 GMNC GMNN GMPS GNA14 GNAL GNAO1 GNAZ GNE GNG2 GNG4 GNGT2 GNMT GOT1 GOT2 GPAT3 GPBAR1 GPC3 GPC5 GPHN GPHRB GPLD1 GPM6A GPM6B GPNMB GPR146 GPR158 GPR171 GPR18 GPR26 GPR65 GPSM2 GPT GPT2 GRAMD1C GREB1 GREM2 GRHPR GSDMB GSTZ1 GTSE1 GUCY1A1 GXYLT2 GYS2 GZMA GZMH GZMK H2AC8 H2AX H2AZ1 H2BC15 H2BC8 H3C10 H3C2 H4C8 HAAO HABP2 HAL HAMP HAO1 HAO2 HAPLN1 HBA2 HBD HBG2 HCLS1 HELLS HEPACAM HERC5 HES6 HESX1 HGD HGF HGFAC HHIP HJURP HK3 HMCN1 HMGA1 HMGCL HMGCS2 HMMR HOGA1 HOMER1 HOMER2 HOXC6 HOXC9 HP HPD HPGD HPN HPR HPX HRG HS3ST3A1 HSD11B1 HSD17B2 HSD17B6 HSF1 HSP90AB1 HSPB1 HTR2B HUNK HYAL1 IARS1 ID1 ID3 ID4 IDO2 IER2 IFI44L IFITM1 IGDCC4 IGF1 IGF2BP1 IGF2BP2 IGFALS IGFBP1 IGFBP2 IGFBP3 IGFBP4 IGK IGSF1 IGSF10 IL10RA IL13RA2 IL15 IL17RC IL18 IL2RB IL33 IL7R ILF2 IMPDH2 INAVA INCENP INHBC INMT INPP1 INSIG1 ISLR ISX ITGA11 ITGA6 ITGAD ITIH1 ITIH3 ITIH4 ITLN1 ITPRIP IVL IYD JAM2 JCHAIN JDP2 JPT1 JUNB KAT2B KAZN KBTBD11 KCNA5 KCNG1 KCNIP3 KCNJ15 KCNJ16 KCNJ8 KCNK5 KCNN2 KDM6B KDM8 KDR KHDC4 KIAA0319L KIF11 KIF12 KIF14 KIF15 KIF18A KIF18B KIF20A KIF23 KIF2C KIF4A KIFC1 KLF2 KLF4 KLHL2 KLHL23 KLHL6 KLKB1 KLRB1 KLRD1 KLRF1 KMO KNL1 KNTC1 KPNA2 KRT16 KRT85 KYNU L3MBTL1 LAG3 LAMA2 LAMC3 LAMP3 LAMP5 LAPTM4B LCAT LCK LCP2 LDB2 LDHD LEAP2 LECT2 LEPR LGALSL LGR5 LHPP LHX2 LIFR LIG1 LILRA2 LILRB2 LILRB5 LINGO1 LIPG LMNB1 LMNB2 LONP2 LOX LPA LPAR1 LPAR2 LPL LRATD1 LRG1 LRRC19 LRRC2 LRRC3 LRRC32 LRRC69 LRRK2 LRRN1 LRRN3 LSM4 LTBP1 LTBP4 LTF LUM LY6E LYNX1 LYPD1 LYPD8 LYSMD1 LYVE1 MAB21L2 MAB21L4 MACROH2A2 MAD2L1 MAMDC2 MAMDC4 MAN1C1 MAP3K5 MAP7D2 MAPK13 MARCHF3 MARCO MASP1 MASP2 MAT1A MBL2 MCM10 MCM2 MCM3 MCM4 MCM6 MCM8 MDK MED20 MEIG1 MELK MEP1A MESP1 MEX3A MFAP4 MFGE8 MFSD6L MGLL MGST1 MICALL1 MICU3 MIF MISP MKI67 MLIP MLYCD MMAA MME MMP1 MMP11 MMP12 MMP9 MMRN1 MMUT MND1 MOGAT1 MOGAT2 MPC1 MPDZ MPZL1 MRAP2 MRC1 MRGPRF MROH2A MRPL9 MRPS23 MS4A6A MS4A7 MSANTD1 MSH2 MSRA MST1 MT1E MT1F MT1G MT1H MT1HL1 MT1M MT1X MT2A MTARC2 MTBP MTFR2 MTHFD1 MTNAP1 MTTP MUC12 MUC13 MUC5B MUC6 MXD3 MYBL2 MYO10 MYO1B MYO1F MYO9A MYOM2 MYOT MYRIP MZB1 NAAA NAGS NAMPT NANOS1 NAP1L3 NAP1L5 NAT1 NAT2 NAXE NCAPD2 NCAPG NCAPG2 NCAPH NCF1 NCKAP1L NDC80 NDRG1 NDRG2 NDST3 NEB NECAB2 NEDD4L NEIL3 NEK2 NELFE NETO2 NEU1 NFASC NFKBIA NFKBIZ NGF NGFR NHERF2 NKD2 NKG7 NLRC3 NLRP2 NME1 NNMT NOAZFP NOC4L NOSTRIN NPB NPC1L1 NPDC1 NPR3 NPW NPY1R NR0B2 NR1I2 NR1I3 NR2C2AP NR3C2 NR4A1 NR4A2 NRCAM NREP NRG3 NRROS NRSN2 NSD2 NSUN6 NSUN7 NT5M NTAQ1 NTF3 NTN4 NTRK2 NUDT6 NUF2 NUP155 NUSAP1 NVL NXF3 OAF OCA2 OCIAD2 OGDHL OIP5 OIT3 OLFML1 OLFML3 OR51E1 OR7E24 ORC1 ORC6 OSBP2 OSCP1 OSR2 OTC OXTR P2RX5 P2RY12 P2RY13 P3H2 P3H4 PABPC3 PAFAH1B3 PAFAH2 PAK3 PALM3 PAMR1 PAQR4 PAQR9 PARD3B PARPBP PARVG PBK PBLD PC PCDH9 PCK1 PCK2 PCLAF PCNA PCOLCE PDCD4 PDE2A PDE4B PDE4DIP PDGFA PDGFB PDGFC PDGFRL PDK4 PDRG1 PDZRN4 PEAR1 PEG10 PEMT PER1 PEX11G PFKFB1 PGBD1 PGLYRP2 PGM1 PGP PHF6 PHYHD1 PHYHIPL PIGG PIK3C2G PIK3CD PIK3R1 PIK3R2 PIMREG PIPOX PITX1 PITX2 PKDCC PKN1 PLA2G2A PLA2R1 PLAAT3 PLAAT4 PLAC8 PLAC9 PLAU PLCB1 PLCXD3 PLEK2 PLG PLGLB2 PLIN4 PLK1 PLK4 PLPP3 PLSCR4 PLVAP PLXNC1 PNMA3 PNPLA7 PODN POLA2 POLD1 POLE2 POLQ POLR1A POLR1G POLR3C POMK PON1 PON3 POU2AF3 PPBP PPIL1 PPL PPM1K PPP1R37 PPP1R3B PPP1R9A PRAM1 PRAME PRC1 PRELP PRG2 PRG4 PRIM1 PRKAR2B PRKCB PRKCD PRKCI PROC PRODH2 PROS1 PROZ PRR18 PRR22 PRR7 PRSS8 PSD3 PSMB4 PSMD4 PSPH PSRC1 PTGDR PTGDR2 PTGDS PTGER2 PTGIS PTGR1 PTGS2 PTH1R PTP4A3 PTPN13 PTPRB PTPRD PTTG1 PVALB PVRIG PWWP3B PXMP2 PYCR1 PYGB PZP QDPR RAB17 RAB3B RAB9B RAC2 RAC3 RACGAP1 RAD51AP1 RAD51C RAD54L RAI2 RAMP3 RAPGEFL1 RAPH1 RARB RASD1 RASGEF1B RASSF5 RBL2 RBM24 RBM3 RBP1 RBP5 RCAN1 RCL1 RDH16 RECQL4 REEP6 RERGL RFC3 RFC4 RFX5 RGL1 RGN RGS4 RHBDL1 RHNO1 RHOB RIDA RIPK2 RIPOR3 RMI2 RNASE4 RNASEH2A RNASEL RND3 RNF144B RNF180 ROBO1 RPL22L1 RPL39L RRM2 RRP9 RRS1 RSPO3 RTKN2 RTP3 RUNDC3B S100A10 S100A12 S100A8 S100P SAA4 SAC3D1 SACK1D SAE1 SALL2 SALL4 SAMD11 SAMD4A SAMD5 SANBR SASS6 SATB1 SBSN SCARA3 SCGN SCLT1 SCN7A SCNN1A SDR42E1 SDS SEC14L2 SEC22C SELE SELENBP1 SEMA5A SEMA6D SERPINA10 SERPINA4 SERPINC1 SERPINE1 SERPING1 SERPINI1 SF3B4 SFRP5 SGCE SGO2 SH3BP2 SHARPIN SHBG SHCBP1 SHE SHISA2 SHMT1 SIGIRR SIGLEC1 SIGLEC11 SIGLEC16 SIGLEC7 SIPA1L3 SIRT4 SIX4 SKA1 SKA3 SKAP1 SLA SLAMF7 SLBP SLC10A1 SLC13A5 SLC14A1 SLC16A2 SLC16A4 SLC17A2 SLC17A3 SLC1A1 SLC22A1 SLC22A7 SLC25A15 SLC25A18 SLC25A25 SLC25A47 SLC26A2 SLC26A6 SLC27A2 SLC27A5 SLC28A1 SLC2A2 SLC30A6 SLC31A2 SLC35D1 SLC35E4 SLC37A4 SLC38A3 SLC38A4 SLC39A4 SLC39A6 SLC3A1 SLC41A2 SLC44A5 SLC46A3 SLC4A4 SLC51A SLC51B SLC5A1 SLC6A1 SLC6A12 SLC6A19 SLC6A8 SLC7A1 SLC7A2 SLC9A5 SLCO1B1 SLCO1B3 SLCO2B1 SLCO3A1 SLCO5A1 SLF1 SLFNL1 SLITRK6 SLPI SLX4 SMAD6 SMARCC1 SMC4 SMIM19 SMIM24 SMIM32 SMKR1 SMPD3 SMYD3 SNRPB SNRPD1 SNRPE SOAT2 SOCS2 SORD SORL1 SOWAHA SOX12 SOX9 SP8 SPAG5 SPAG8 SPATA18 SPATA33 SPC24 SPC25 SPIC SPINK1 SPINK5 SPP2 SPRYD4 SPTBN2 SQLE SRD5A1 SRD5A2 SRPX SRSF12 SSR2 SSUH2 ST3GAL6 ST6GAL2 ST6GALNAC3 STAB2 STAG3 STAMBPL1 STARD5 STC1 STC2 STEAP3 STEAP4 STIL STK39 STPG1 STX6 STXBP6 SUCNR1 SULT1A1 SULT1A2 SULT1C2 SULT1E1 SULT2A1 SUSD3 SUSD4 SUV39H2 SVEP1 SYBU SYNE1 SYNE4 SYNPO2 SYT17 SYTL2 TAF1A TAFA4 TAFA5 TAT TBC1D30 TBX15 TBXT TCEAL9 TCF19 TCF21 TCIM TDO2 TDRD10 TDRD6 TEDC2 TEK TFPI2 TFR2 TFRC TGFBR3 THBD THBS4 THEMIS THRSP THY1 TIGD2 TIMD4 TK1 TKFC TKT TLCD1 TLCD4 TLR3 TMC8 TMED3 TMEM100 TMEM106C TMEM134 TMEM147 TMEM201 TMEM220 TMEM238 TMEM266 TMEM40 TMEM45A TMEM47 TMEM53 TMEM98 TMPO TMPRSS6 TMT1B TNFRSF11A TNFRSF17 TNFRSF19 TNFSF14 TNS2 TOMM40L TONSL TOP2A TP53BP2 TP53I3 TPD52L1 TPMT TPX2 TRAF2 TRAM1L1 TRAT1 TREH TREM2 TREX1 TRIM16 TRIM22 TRIM55 TRIM59 TRIM71 TRIP13 TRMU TRNP1 TROAP TRPV4 TSACC TSC22D3 TSHB TSLP TTC13 TTC36 TTC39A TTC39B TTK TTLL1 TTPA TTPAL TTR TUBB2A TUBB2B TUBE1 TUBG1 TUFT1 TUSC1 TWNK TXNDC9 TYMS UBA1 UBAP2 UBAP2L UBE2C UBE2S UBE2T UCK2 UGT2B15 UGT2B28 UGT2B4 UGT3A1 UHRF1 UNKL UPB1 UPK3A UPP2 URB2 UROC1 USP43 VARS1 VCAM1 VIPR1 VMO1 VNN1 VPS72 VRK1 VSIG4 VXN WDR72 WFDC1 WFDC9 WFS1 WNK2 WNK4 XDH XPO5 ZBED8 ZBTB16 ZC3H3 ZCCHC24 ZFHX4 ZFP1 ZFP36 ZFP69B ZFP82 ZFPM2 ZG16 ZGPAT ZIC2 ZIM2 ZKSCAN3 ZMAT1 ZMYND12 ZNF165 ZNF280A ZNF318 ZNF385B ZNF468 ZNF492 ZNF530 ZNF570 ZNF572 ZNF581 ZNF595 ZNF600 ZNF607 ZNF614 ZNF630 ZNF70 ZNF74 ZNF789 ZNF8 ZNF813 ZNF865 ZNF883 ZRANB3 ZSWIM5 ZWILCH ZWINT

Column: 10528_2024_10797_MOESM2_ESM.xlsx-Table_1-BMGs
Genes (221): ACAN ACHE ADAM10 ADAM17 ADAM9 ADAMTS1 ADAMTS10 ADAMTS13 ADAMTS14 ADAMTS15 ADAMTS16 ADAMTS17 ADAMTS18 ADAMTS19 ADAMTS2 ADAMTS20 ADAMTS3 ADAMTS4 ADAMTS5 ADAMTS6 ADAMTS7 ADAMTS8 ADAMTS9 AGRN AMELX AMTN ANG BCAN BGN CCDC80 CD151 CD44 CERT1 COL12A1 COL13A1 COL14A1 COL15A1 COL17A1 COL18A1 COL28A1 COL2A1 COL4A1 COL4A2 COL4A3 COL4A4 COL4A5 COL4A6 COL5A1 COL6A1 COL6A2 COL6A3 COL7A1 COL8A1 COL8A2 COL9A1 COL9A2 COL9A3 COLQ CSPG4 CST3 CTSA CTSB CTSD DAG1 DCC DCN DDR1 DDR2 ECM1 EFEMP1 EFEMP2 EGFL6 EGFLAM EVA1A EVA1B EVA1C FBLN1 FBLN2 FBLN5 FBN1 FBN2 FBN3 FGF9 FMOD FN1 FRAS1 FREM1 FREM2 FREM3 GPC1 GPC2 GPC3 GPC4 GPC5 GPC6 HAPLN1 HMCN1 HMCN2 HSPG2 ISLR ITGA1 ITGA10 ITGA2 ITGA2B ITGA3 ITGA4 ITGA5 ITGA6 ITGA7 ITGA8 ITGA9 ITGAM ITGAV ITGAX ITGB1 ITGB2 ITGB3 ITGB4 ITGB5 ITGB6 ITGB7 ITGB8 LAD1 LAMA1 LAMA2 LAMA3 LAMA4 LAMA5 LAMB1 LAMB2 LAMB3 LAMB4 LAMC1 LAMC2 LAMC3 LOXL1 LOXL2 LOXL4 LUM MATN1 MATN2 MATN4 MEGF9 MEP1A MEP1B MMP1 MMP14 MMP17 MMP2 MMP21 MMP26 MMP7 MMRN2 MPZL2 MUSK NELL1 NELL2 NID1 NID2 NPNT NTN1 NTN4 OGN OPTC P3H1 P3H2 PAPLN PODN POSTN PTN PTPRF PXDN PXDNL RECK ROBO1 ROBO2 ROBO3 ROBO4 RPSA SDC1 SDC4 SEMA3B SERPINF1 SLIT1 SLIT2 SLIT3 SMC3 SMOC1 SMOC2 SPARC SPARCL1 SPOCK1 SPOCK2 SPOCK3 SPON1 SPON2 TENM1 TENM2 TENM3 TENM4 TGFB2 TGFBI THBS1 THBS2 THBS4 TIMP1 TIMP2 TIMP3 TINAG TINAGL1 TLL1 TNC UNC5A UNC5B UNC5C UNC5D USH2A VCAN VTN VWA1 VWA2

Column: 10528_2024_10797_MOESM2_ESM.xlsx-Table_2-BMGs
Genes (9): ADAMTS1 BGN COL15A1 DCN ECM1 GPC3 ITGA6 NTN4 P3H2
